Paper: PMC9682105
Gene lists read by software from the paper's tables and supplementary files (Rummagene). Names were converted to human gene symbols, whatever the organism studied; row order is not kept.

Column: fnut-09-971913.nxml--Gene; fnut-09-971913.pdf-0-Unnamed_3
Caption: proxy for rs738409 in the MR analyses as the latter is a palindromic SNP (**Table 3**)  Genetic instruments for NAFLD and their associations with lean body massZNF512HSD17B13CILP2PNPLA3Gene
Genes (5): ADAMTSL3, FTO, HSD17B11, IRS1, VCAN
